Paper: PMC12513502 (part 1 of 3)
Source: Rummagene, which extracts columns of genes from supplementary tables. Genes are given as human symbols even where the study used another organism, and not in the table's order.

Column: jciinsight-10-178595-s250.xlsx-TableS2A_ControlvsPrePPIREOE-Unnamed_1; jciinsight-10-178595-s254.xlsx-TableS2A_ControlvsPrePPIREOE-Unnamed_1
Genes (2193): A4GALT, A4GNT, AADAC, AADAT, AANAT, AARSD1, ABCA12, ABCB6, ABCC3, ABCG2, ABHD12B, ABHD16A, ABHD4, ABLIM3, ABTB2, ACAA2, ACADL, ACCS, ACE, ACHE, ACOT4, ACP4, ACSBG1, ACSL4, ACSL5, ACVR1C, ACY1, ADAM11, ADAM12, ADAM20, ADAM21, ADAM28, ADAM33, ADAM8, ADAMDEC1, ADAMTS1, ADAMTS13, ADAMTS15, ADAMTS17, ADAMTSL2, ADAMTSL4, ADAT3, ADCY2, ADCY4, ADCY9, ADGRB1, ADGRE1, ADGRE2, ADGRE3, ADGRG3, ADHFE1, ADM, ADM2, ADORA2A, ADORA3, ADRA2A, AFF2, AGAP9, AGER, AGR2, AGR3, AGTR1, AGTRAP, AGXT, AHR, AHRR, AIF1L, AIM2, AK8, AKAP12, AKAP5, AKNAD1, AKR1B15, AKR1C4, AKR7L, ALDH16A1, ALDH8A1, ALDOA, ALDOB, ALK, ALKAL1, ALKAL2, ALKBH6, ALOX12, ALOX15, ALPI, ALS2CL, AMBP, AMOTL1, AMT, AMY2A, ANGPTL1, ANGPTL2, ANKHD1-EIF4EBP3, ANKRD23, ANKRD31, ANKRD36B, ANKRD37, ANKRD6, ANKRD65, ANKS1B, ANKS4B, ANLN, ANO1, ANO9, ANTKMT, ANTXR2, AOAH, AP1S3, APOA1, APOA4, APOBEC3A, APOC3, APOL1, APOL2, APOL3, APOL4, APOL6, AQP3, AR, ARHGAP25, ARHGAP27, ARHGAP33, ARHGAP40, ARHGAP44, ARHGDIG, ARHGEF10, ARHGEF15, ARHGEF25, ARHGEF37, ARHGEF4, ARHGEF6, ARL11, ARL16, ARL17A, ARL17B, ARL2BP, ARL4A, ARL5B, ARL6IP4, ARMC12, ARMCX3, ARR3, ARRDC4, ART5, ASB16, ASF1B, ASGR1, ASIC1, ASIC5, ASNS, ASPDH, ASS1, ATAT1, ATF7-NPFF, ATG16L2, ATG9B, ATP11C, ATP13A5, ATP1A2, ATP1B2, ATP2A1, ATP2A3, ATP4A, ATP5ME, ATP5MF-PTCD1, ATP6V0C, ATP6V0D2, ATP6V1C2, ATP8A1, ATP8B1, AURKC, AVPR1B, B2M, B3GALT2, B3GAT2, B4GALNT4, B9D1, BACC1, BAIAP2L2, BAIAP3, BAK1, BATF, BBS1, BCKDHA, BCL11B, BCL2L14, BCL2L15, BCL2L2-PABPN1, BCO2, BDNF, BEAN1, BEND7, BEST2, BEST4, BEX1, BEX4, BFSP1, BGLAP, BGN, BICDL2, BLM, BLOC1S1, BMP8A, BMPR1B, BMX, BNIP3, BNIPL, BOC, BORCS8, BORCS8-MEF2B, BPNT1, BRCA2, BRICD5, BRINP1, BRSK2, BSN, BST2, BTBD19, BTG1, BTK, BTNL9, C12orf56, C12orf75, C12orf76, C16orf54, C17orf107, C17orf114, C1QA, C1QB, C1QC, C1QTNF1, C1QTNF9B, C1orf74, C2, C2CD2L, C2CD4C, C2orf72, C2orf81, C3AR1, C4orf36, C6orf141, C8G, C8orf74, C9, C9orf40, CA2, CACNA1F, CACNA2D2, CACNB4, CADM1, CADPS, CADPS2, CALB2, CALCR, CALHM1, CALHM6, CALML3, CALML4, CALML6, CAMK1D, CAP2, CAPN11, CAPN14, CAPN3, CARD18, CARMIL3, CARNS1, CASP12, CASP14, CASP7, CASQ2, CASTOR1, CATSPER1, CATSPER2, CATSPER3, CATSPERB, CAVIN2, CBARP, CBR3, CC2D2A, CCBE1, CCDC148, CCDC158, CCDC159, CCDC17, CCDC170, CCDC177, CCDC180, CCDC183, CCDC188, CCDC190, CCDC34, CCDC68, CCDC69, CCDC71L, CCDC85B, CCDC9B, CCER2, CCL13, CCL18, CCL20, CCL23, CCL24, CCL26, CCN2, CCN3, CCNA2, CCNI2, CCNL2, CCNYL1, CCR1, CCR3, CCRL2, CCSER1, CD101, CD14, CD163, CD163L1, CD164L2, CD180, CD200R1, CD207, CD209, CD226, CD28, CD300C, CD300LB, CD300LF, CD300LG, CD40, CD44, CD68, CD69, CD7, CD84, CD8B, CD8B2, CD9, CDC42EP5, CDCA2, CDH19, CDH26, CDH3, CDH4, CDHR1, CDHR2, CDK1, CDK11A, CDK14, CDK15, CDK20, CDK3, CDK5RAP3, CDKL2, CDKN1C, CDRT4, CEACAM16, CEACAM19, CEACAM8, CEBPD, CEBPE, CECR2, CEL, CELA2B, CELF5, CENPN, CENPV, CEP295NL, CEP72, CERS6, CES4A, CFAP46, CFAP65, CFAP70, CFAP74, CFAP91, CFB, CFD, CFH, CFHR1, CFI, CFP, CFTR, CGAS, CGB7, CH25H, CHAD, CHD1L, CHD5, CHKB, CHL1, CHRNA2, CHRNA9, CHST13, CHST15, CHST2, CHST7, CHST9, CHTF8, CIDEC, CILP, CIMAP1B, CIMIP2A, CISH, CKMT1A, CKMT2, CKS1B, CKS2, CLC, CLCF1, CLDN1, CLDN16, CLDN23, CLDN24, CLDN5, CLDND2, CLEC18A, CLEC18C, CLEC2B, CLEC3B, CLEC4F, CLEC4G, CLNK, CLSPN, CLSTN2, CLTCL1, CLU, CLVS1, CLXN, CMA1, CMKLR1, CMPK2, CMYA5, CNIH3, CNKSR1, CNPY2, CNR2, CNRIP1, CNTD1, CNTN4, COL11A2, COL16A1, COL4A3, COL4A4, COL4A5, COL4A6, COL6A5, COL6A6, COL7A1, COL8A2, COL9A1, COTL1, COX4I2, COX7A1, COXFA4L2, CP, CPA3, CPA6, CPLX2, CPM, CPN2, CPNE4, CPT1B, CPT1C, CPZ, CRB2, CRB3, CREB3L1, CREB3L3, CRELD1, CRHR2, CRIP2, CRISP2, CRLF1, CRMP1, CRNN, CRYAB, CRYBA2, CRYBB1, CSAD, CSF1, CSF2RB, CSMD1, CSNK1E, CSPG4, CSTA, CSTB, CTAGE8, CTLA4, CTNNA3, CTNNAL1, CTNNBIP1, CTSC, CTSD, CTSE, CTSG, CTSS, CTXND1, CXADR, CXCL1, CXCL14, CXCL16, CXCL6, CXCL8, CXCR3, CXCR4, CYB5D1, CYBA, CYP11A1, CYP26B1, CYP2C19, CYP2C8, CYP2C9, CYP2D6, CYP2D7, CYP2E1, CYP2S1, CYP2W1, CYP3A4, CYP46A1, CYP4F12, CYP4X1, CYP7B1, D2HGDH, DAAM2, DACH1, DAPL1, DCDC2B, DCPH1, DCST1, DCST2, DDTL, DDX25, DDX39B, DDX60, DDX60L, DEFB4A, DENND2A, DENND4A, DENND4C, DENND6A, DENND6B, DHFR, DHPS, DHRS1, DIAPH3, DIPK1A, DIPK1B, DKK2, DLEC1, DLG4, DLGAP1, DLGAP2, DLGAP5, DLL4, DMBT1, DMD, DMPK, DMRTA2, DNAAF1, DNAAF3, DNAAF8, DNAH1, DNAH10, DNAH2, DNAI4, DNASE1, DNM1, DOC2A, DOC2B, DOCK3, DOHH, DPP4, DPPA4, DPY19L1, DPYD, DRC4, DRD2, DSC1, DSE, DSG1, DSG4, DTX3, DTX3L, DUSP14, DYNLRB2, DYNLT5, DZIP1, ECHDC2, ECM1, ECT2, EDAR, EDN2, EDNRA, EEF1A2, EEPD1, EFCAB12, EFCAB13, EFNA5, EFR3B, EGFL6, EGFL8, EGLN2, EGLN3, EHD2, EIF2AK2, EIF3C, EIF4A1, ELAVL2, ELOVL5, ELP1, ELSPBP1, EMC6, EME2, EMILIN1, EMILIN2, EMILIN3, EML1, ENC1, ENDOG, ENO3, ENTPD2, ENTPD8, ENTREP2, EPAS1, EPB41L3, EPCAM, EPHA10, EPHA4, EPHA6, EPHB1, EPPK1, EPS8L1, EPS8L2, EPSTI1, EPX, ERAP1, ERCC6L, ERI1, ERICH5, ERLN, ERVW-1, ESCO2, ESM1, ESYT3, ETNK2, ETV3L, ETV7, EVPLL, EXO1, F13A1, F3, F8A3, FA2H, FAABTP, FABP12, FABP3, FADD, FADS3, FADS6, FAIM2, FAM110B, FAM111B, FAM124B, FAM131B, FAM135B, FAM184B, FAM193B, FAM20A, FAM219B, FAM221A, FAM227A, FAM228B, FAM229B, FAM240C, FAM25A, FAM25G, FAM3C, FAM86B1, FAM86B2, FANCB, FAP, FAS, FBXL15, FBXO10, FBXO24, FBXO6, FBXW12, FCER1G, FCGR3A, FCRLB, FER1L5, FETUB, FFAR3, FGF12, FGF17, FGF22, FGF9, FGFBP3, FGFR1, FGL2, FHIT, FHOD3, FIBIN, FITM1, FJX1, FKBP10, FKBP1C, FKBP2, FKBP6, FLACC1, FLG2, FLRT1, FLT4, FMO1, FMO2, FNBP4, FNDC4, FNDC5, FOXA1, FOXD1, FOXE1, FOXO3B, FOXQ1, FOXS1, FPR3, FRMPD1, FSCN2, FSCN3, FTCDNL1, FTH1, FUOM, FXYD3, FXYD6, FYB1, FYB2, FZD1, FZD10, GABARAP, GABBR1, GABRP, GAD1, GADD45B, GADD45G, GALNT5, GALR2, GALR3, GALT, GAMT, GAPT, GARIN1A, GATA1, GATA2, GATA3, GBP1, GBP2, GBP3, GBP4, GCH1, GCHFR, GCK, GCKR, GCNT1, GCNT2, GCNT3, GCNT4, GCSAML, GDPD1, GDPGP1, GEMIN7, GET4, GFI1, GFI1B, GFRA3, GGACT, GGH, GGT5, GHR, GIPC2, GJA5, GJB1, GLCCI1, GLDC, GLI2, GMCL2, GMFB, GMFG, GNB3, GNG10, GNG7, GOLGA6L4, GOLGA6L9, GOLGA7B, GOLGA8A, GOLGA8B, GOLGA8K, GOLGA8T, GOLM2, GOLT1A, GP6, GPAT2, GPAT3, GPIHBP1, GPR143, GPR15, GPR153, GPR160, GPR162, GPR17, GPR173, GPR174, GPR183, GPR19, GPR25, GPR3, GPR34, GPR39, GPR42, GPR65, GPR78, GPR82, GPR87, GPRASP1, GPRC5B, GPRC5D, GPRIN1, GPS2, GPT, GPX1, GPX3, GRAP2, GREM1, GRIP2, GRK3, GRK5, GSTA2, GSTM2, GSTM3, GTF2H4, GTPBP2, GUCA1B, GXYLT2, GZMA, GZMB, H1-2, H2AC19, H2AC20, H2AC25, H2AC8, H2AX, H2BC6, H2BC7, H2BC9, H3-5, H3C6, H4C12, H4C4, H4C5, H4C8, H6PD, HAP1, HAPLN3, HAS2, HAS3, HAUS7, HBA1, HBA2, HBB, HDAC10, HDAC9, HDC, HDHD2, HDX, HEG1, HELZ2, HEPHL1, HES2, HEYL, HFE, HID1, HIF3A, HIGD1B, HINT2, HK3, HLA-A, HLA-B, HLA-C, HLA-F, HLA-G, HLF, HMCN2, HMGCS2, HMMR, HNF4A, HNF4G, HNMT, HOGA1, HOXA10, HOXA4, HOXB2, HOXC4, HPGD, HPGDS, HPX, HRG, HRH1, HRH2, HRH4, HRK, HS3ST1, HS3ST3A1, HSD17B11, HSF4, HSPA2, HSPA6, HSPB6, HTR1F, HTR2B, HTR3A, HUNK, HYPK, ICAM5, ICOS, ID3, IDO2, IER5L, IFFO2, IFI16, IFI27, IFI35, IFI44, IFI44L, IFI6, IFIH1, IFIT1, IFIT2, IFIT3, IFIT5, IFITM3, IFRD1, IGF1, IGFBP3, IGFL1, IGLON5, IGSF9B, IHH, IHO1, IKZF1, IKZF3, IL11, IL11RA, IL12A, IL13, IL13RA2, IL15, IL15RA, IL17RB, IL17RD, IL18, IL18R1, IL19, IL24, IL26, IL27RA, IL2RA, IL31RA, IL33, IL33R, IL36R, IL36RN, IL38, IL5RA, IL7R, IL9R, ILK, INHA, INO80E, INSIG1, IPO4, IQCN, IQGAP2, IRF1, IRX3, IRX6, ISM1, ISM2, ITGA10, ITGA2B, ITGA7, ITGA9, ITGAM, ITGAV, ITIH2, ITK, ITM2A, ITPKA, IZUMO4, JAKMIP2, JCHAIN, JMJD7, JMJD7-PLA2G4B, JSRP1, KANK4, KANTR, KAT2A, KATNBL1, KBTBD12, KCNA2, KCNAB3, KCNC3, KCND3, KCNE3, KCNH2, KCNIP2, KCNIP3, KCNIP4, KCNJ16, KCNJ2, KCNJ5, KCNK3, KCNRG, KCNT1, KCNT2, KCP, KCTD12, KCTD8, KDR, KIAA0513, KIAA1143, KIF17, KIF21B, KIF5A, KIFC2, KIFC3, KIR2DL4, KISS1R, KIT, KITLG, KLHDC7B, KLHL17, KLHL5, KLHL6, KLK10, KLK14, KLK6, KLK7, KLRC1, KLRC4-KLRK1, KLRD1, KNL1, KPNA2, KRT222, KRT23, KRT35, KRT37, KRT38, KRT40, KRT6A, KRT6C, KRT7, KRT76, KRT78, KRT79, KRTAP1-1, KRTAP3-3, KRTAP5-10, KRTAP5-9, KRTCAP2, L3MBTL1, LAIR1, LAMB3, LAMB4, LAMC3, LAMP3, LARGE2, LARP6, LAT, LAX1, LBH, LBHD1, LCN12, LCP2, LDLRAD1, LDLRAD2, LENG8, LGALS12, LGALS4, LGALS7B, LGI3, LGI4, LGR6, LHFPL2, LHFPL5, LHFPL6, LHX4, LIFR, LILRB2, LILRB4, LILRB5, LIN37, LIN7C, LINGO3, LIPA, LIPG, LIPI, LITAF, LMAN1L, LMO3, LMTK1, LONRF2, LONRF3, LOX, LOXL4, LPAR4, LPIN1, LPIN3, LPL, LRFN3, LRGUK, LRIT2, LRP12, LRRC14, LRRC25, LRRC31, LRRC37A, LRRC37A2, LRRC55, LRRC7, LRRC74B, LRRC75B, LRRC8A, LRRC8D, LRRIQ4, LSMEM1, LTA4H, LTB, LTB4R2, LTBP1, LTC4S, LURAP1L, LY6G5B, LY75, LY96, LYL1, LYLDT1, LYNX1, LYPD6, LYPD6B, MACO1, MAD2L1, MAFA, MAG, MAGEA11, MAGEA8, MAMDC4, MAN1A1, MAN2A1, MAN2C1, MAOA, MAP1LC3A, MAP2K6, MAPK15, MAPK3, MAPK8IP2, MAPT, MARCO, MASP1, MATCAP1, MB, MBNL2, MBOAT4, MC5R, MCIDAS, MCOLN3, MDK, MECOM, MELK, MEOX1, MEOX2, MEP1B, MERTK, MFAP3L, MFHAS1, MFSD6L, MGAT2, MGAT3, MGLL, MGP, MGST1, MICAL1, MKX, MLC1, MLXIPL, MMEL1, MMP10, MMP12, MMP14, MMP25, MMP28, MMP9, MMRN1, MNMIP1, MNX1, MOK, MORN4, MPP3, MPP7, MRC1, MRLN, MRNIP, MROH7, MRPL2, MRPL38, MRPS24, MS4A2, MS4A3, MS4A4A, MSANTD2, MSC, MSH5, MSI1, MSLN, MSMB, MSRB1, MSS51, MST1, MT1A, MT1B, MT1E, MT1F, MT1G, MT1H, MT1HL1, MT1M, MT1X, MT2A, MTERF4, MTMR6, MTUS2, MUC16, MUC21, MUC3A, MUC4, MUCL3, MUTYH, MX1, MXRA8, MYB, MYBL2, MYBPC3, MYBPHL, MYCBPAP, MYH13, MYH16, MYH7B, MYO15B, MYO18A, MYO1B, MYO1H, MYO3B, MYO7A, MYOZ1, MYRF, MYRFL, MYZAP, MZT1, NABP1, NAGK, NAIP, NANOS1, NAP1L2, NAPSA, NAV1, NAV3, NBEAL1, NBPF3, NBPF8, NCEH1, NCF1, NCF2, NCOA7, NDST2, NDUFA13, NECAB1, NEDD1, NEFL, NEFM, NEIL1, NEK6, NETO2, NFATC2, NFE2, NFE2L3, NFIL3, NFKBIE, NFKBIZ, NGEF, NGRN, NHEJ1, NHERF2, NHLH1, NHLRC4, NICOL1, NKD2, NKG7, NKPD1, NKX3-2, NLGN3, NLRP1, NLRP9, NME2, NMI, NNT, NODAL, NOL12, NOS3, NOSTRIN, NOTCH2NLR, NOTCH4, NOX5, NOXA1, NPAS2, NPC1L1, NPEPL1, NPIPA2, NPIPA3, NPIPA5, NPIPA7, NPIPA9, NPIPB11, NPIPB13, NPIPB3, NPIPB4, NPIPB5, NPIPB6, NPIPB7, NPIPB8, NPIPB9, NPPA, NPR1, NPR2, NPY1R, NR1D1, NR2E3, NRBP2, NREP, NRG2, NRG4, NRIP2, NRP2, NRTN, NRXN1, NTN1, NTN5, NTRK1, NTRK2, NUDT11, NUDT3, NUP210, NUP214, NUPR2, NXF3, NXN, NXPH4, NYAP1, OAS2, OAS3, OASL, OBSCN, ODAD1, ODAD3, ODAD4, OGFOD2, OGFRL1, OLAH, OLFML2A, OLFML2B, OLIG2, OLR1, OMP, OR10AD1, OR13A1, OR14L1, OR2A1, OR2A7, OR2I1, OR8G3, ORAI1, OSBPL6, OSM, OSMR, OVCH2, OVGP1, P2RY1, P2RY10, P2RY11, P2RY14, P2RY6, PABPC1L, PABPC3, PABPC4L, PADI1, PADI3, PAM16, PAMR1, PAPLN, PAQR6, PARD6A, PARP14, PARP8, PARP9, PASK, PBK, PBX4, PCBP1, PCCA, PCDHB4, PCDHB5, PCDHGB3, PCDHGC4, PCDHGC5, PCGF6, PCLAF, PCP2, PCSK5, PDCD1LG2, PDCD6, PDE10A, PDE2A, PDE3B, PDE6G, PDF, PDGFD, PDGFRB, PDIA2, PDK4, PDLIM3, PDZD4, PDZK1IP1, PDZRN4, PEA15, PEAR1, PEG10, PENK, PER1, PET100, PFKFB3, PFN2, PGA5, PGBD5, PGM2L1, PHACTR2, PHC1, PHKG1, PHLDB2, PI15, PIANP, PIGL, PIH1D2, PIK3AP1, PIK3CG, PIK3R2, PIP5KL1, PITX2, PKIB, PKMYT1, PKP2, PLA2G3, PLA2G4B, PLA2G6, PLA2G7, PLAAT4, PLAAT5, PLAC8, PLAG1, PLAGL1, PLAT, PLAUR, PLB1, PLD4, PLEKHB1, PLEKHG4B, PLEKHH2, PLK3, PLN, PLOD2, PLPP2, PLSCR4, PLXDC1, PMFBP1, PNPLA1, PNPLA7, POC1B, POLR2J2, POMC, POMK, PORCN, POSTN, POTEE, POTEF, POTEI, POU5F1B, PPARGC1A, PPFIA4, PPIAL4A, PPIAL4C, PPP1R14A, PPP1R14D, PPP1R1B, PPP1R3E, PPP1R3G, PRAP1, PRC1, PRCD, PRELID3A, PRICKLE2, PRIMA1, PRKD1, PRODH, PROM1, PROX2, PROZ, PRPF3, PRR11, PRR19, PRR33, PRR35, PRR36, PRRG3, PRRG4, PRRT1, PRRX1, PRSS21, PRSS33, PRSS38, PRSS53, PRTFDC1, PSMA6, PSMB10, PSMB8, PSMB9, PSORS1C2, PSTPIP2, PTCD1, PTCH2, PTCHD4, PTGDR2, PTGDS, PTGER2, PTGES, PTGES3L, PTGIS, PTOV1, PTPRC, PTPRQ, PUDP, PXDC1, PXMP2, PXYLP1, PYGM, QRFPR, QRICH2, RAB17, RAB23, RAB26, RAB31, RAB33A, RAB35, RAB37, RAB3C, RAB43, RAB4B, RAB6C, RAB8B, RABGEF1, RAC2, RAD51AP1, RAI14, RAMP1, RANBP17, RANBP3L, RANGRF, RAP1GAP, RAPGEF3, RAPGEF4, RARB, RASA4, RASA4B, RASGEF1B, RASGRP1, RASGRP4, RASL11A, RASL11B, RASSF9, RBM10, RBM14-RBM4, RBM38, RBM6, RBP1, RBP2, RBP7, RDH10, RDH13, RDH5, RECQL4, REDIC1, REELD1, REG1A, REL, RENBP, RERG, RFC3, RFK, RFTN2, RGCC, RGL3, RGPD1, RGS1, RGS11, RGS13, RGS17, RGS18, RGS19, RGS2, RGS20, RHEX, RHOF, RHOH, RIF1, RIGI, RIMBP2, RNASE1, RNASEK, RNF112, RNF182, RNF224, RNF31, RNFT2, ROBO1, ROBO4, RORB, RPGRIP1, RPL26, RPP21, RPS10, RPTN, RRM2, RSAD2, RSKR, RSPH9, RSPO4, RSRP1, RTEL1, RTN4R, RTN4RL2, RTP1, RTP4, RUBCNL, RUMY4, RUNX2, RUSC2, S100A1, S100A13, S100A3, S100A7A, S100G, SAA1, SAA2, SAMD11, SAMD12, SAMSN1, SAPCD1, SARDH, SARS2, SASH3, SAV1, SAXO4, SBSPON, SCARB1, SCCPDH, SCHIP1, SCIN, SCN2A, SCN7A, SCO2, SCTR, SCUBE2, SDK1, SEC14L3, SEC31B, SEC62, SECTM1, SELP, SEMA3C, SEMA4G, SEMA6B, SEPTIN4, SEPTIN5, SERF1A, SERHL2, SERINC2, SERINC5, SERPINA1, SERPINA10, SERPINB10, SERPINB3, SERPINB4, SERPINE2, SESN2, SETD6, SEZ6L2, SFRP1, SGCG, SGK1, SGMS1, SGO2, SGSM3, SH2D1A, SH2D1B, SH3BP5, SH3GLB2, SH3PXD2B, SH3RF3, SHANK1, SHC4, SHCBP1, SHD, SHISA9, SHROOM4, SIAH3, SIDT1, SIGLEC10, SIGLEC6, SIGLEC8, SIRAL1, SIRAL2, SIRPB1, SIRT7, SIX1, SIX2, SIX4, SKA1, SKAP1, SLAMF1, SLC10A1, SLC14A1, SLC15A1, SLC15A3, SLC16A1, SLC16A7, SLC16A8, SLC18A2, SLC1A2, SLC1A5, SLC22A13, SLC22A14, SLC23A1, SLC23A3, SLC24A3, SLC25A34, SLC26A4, SLC27A2, SLC28A3, SLC2A10, SLC2A11, SLC2A3, SLC2A5, SLC2A6, SLC30A1, SLC30A10, SLC31A2, SLC34A3, SLC35G6, SLC38A3, SLC39A8, SLC43A2, SLC45A1, SLC45A4, SLC49A4, SLC4A9, SLC5A3, SLC5A4, SLC5A9, SLC68A1, SLC6A14, SLC6A15, SLC6A19, SLC6A4, SLC6A8, SLC7A7, SLC8A3, SLC9A2, SLC9A3, SLC9A5, SLCO3A1, SLCO4A1, SLCO4C1, SLFN5, SLITRK4, SLITRK5, SLN, SMAD1, SMAD5, SMAD9, SMARCD3, SMC1B, SMC2, SMN2, SMOX, SMTNL2, SNCG, SNED1, SNORC, SNPH, SNRPN, SNX15, SNX18, SNX21, SNX22, SNX31, SNX9, SOAT1, SOCS1, SOCS3, SORCS2, SOWAHA, SOX10, SOX4, SP4, SP5, SPACDR, SPAG8, SPATA31H1, SPATA6L, SPATC1, SPDYA, SPDYE16, SPDYE2, SPDYE2B, SPEF1, SPEF2, SPIC, SPIN2A, SPINK7, SPINK8, SPMIP1, SPMIP6, SPNS1, SPON1, SPOUT1, SPP1, SPPL2A, SPRED3, SPRR2B, SPRR3, SPRR5, SPSB3, SPTBN5, SREBF1, SRGN, SRRM2, SRRM5, SRSF5, SSTR1, ST3GAL3, ST8SIA4, ST8SIA6, STAB1, STAC3, STAG3, STAP1, STARD9, STAT1, STING1, STK17B, STK33, STOM, STPG2, STRADA, STRADB, STRC, STX1B, STXBP1, SUCNR1, SUGP2, SULT1A1, SULT1C4, SULT2B1, SUPT4H1, SUSD2, SV2C, SYN3, SYNGR3, SYNPO, SYNPO2, SYNPO2L, SYT10, SYT11, SYT16, SYT17, SYT7, SYT8, TAC4, TAF10, TAF1L, TAMALIN, TAP1, TAPBP, TAS1R2, TAS1R3, TAS2R31, TAS2R5, TAX1BP3, TBC1D3, TBC1D3B, TBC1D3G, TBC1D3H, TBC1D3K, TBX19, TBX2, TCAF1, TCF15, TCIRG1, TCN2, TCP11L2, TEKT2, TEN1, TENM3, TENT5A, TENT5C, TEPSIN, TERT, TESPA1, TEX22, TFAP2B, TFEC, TFPI, TFRC, TGM3, TGM6, TH, THBD, THBS3, THEMIS, THOC3, THSD7B, TIGD7, TIGIT, TIMP1, TIPE1, TK1, TLCD5, TLE6, TLL1, TLR2, TLR3, TLR4, TLR8, TM4SF4, TMC2, TMC5, TMCC3, TMED7, TMEM106B, TMEM132C, TMEM176A, TMEM176B, TMEM178A, TMEM184A, TMEM217, TMEM273, TMEM278, TMEM37, TMEM63C, TMEM70, TMEM71, TMEM92, TMEM98, TMIE, TMIGD3, TMOD4, TMPRSS11A, TMPRSS11B, TMPRSS15, TMPRSS4, TMPRSS5, TMPRSS9, TMT1B, TMTC3, TNF, TNFAIP2, TNFAIP6, TNFRSF18, TNFRSF25, TNFRSF4, TNFSF12, TNFSF13, TNFSF18, TNIP3, TNN, TNNC2, TNNI1, TNNI2, TNNI3, TNNT1, TNNT2, TNNT3, TNS4, TOMM5, TOP2A, TP53AIP1, TP53I11, TP53I3, TPGS1, TPK1, TPO, TPPP, TPSAB1, TPSB2, TPSD1, TRABD2B, TRAFD1, TRAM1L1, TRANK1, TREML2, TREX2, TRIM17, TRIM22, TRIM46, TRIM50, TRIM58, TRIM61, TRIM66, TRIM67, TRIM69, TRIP10, TRMT1L, TRO, TRPC1, TRPC4, TRPM6, TRPV1, TRPV3, TSACC, TSLP, TSNAXIP1, TSPAN1, TSPAN3, TSPOAP1, TSSK6, TTC21A, TTC23L, TTC4, TTC9, TTLL10, TTLL3, TTPA, TTYH3, TUB, TUBA1A, TUBA4B, TUBB2A, TUBB2B, TWSG1, TYMP, TYROBP, U2AF1L4, UBAP1L, UBE2D4, UBE2L6, UBE2Q2, UBE2V1, UBQLNL, UBXN11, UCHL3, UCN, UCN2, UCP2, UGT2B11, UGT2B17, UHMK1, UHRF1, UNC80, UNC93B1, UPK1B, UPK3BL2, UPP1, UQCRHL, USH1G, USP13, USP50, USP6, UTS2, VAMP5, VARS2, VCAM1, VDR, VEGFA, VIPR1, VIT, VN1R1, VPS13C, VPS37D, VSIG4, VSIG8, VSTM1, VSTM2L, VWA1, VWA2, VWA5A, VWC2, WBP1, WBP2NL, WDR17, WDR49, WDR72, WDR73, WDR93, WDR97, WFDC1, WFDC5, WNK4, WNT1, WNT2B, WSB1, WT1, XPR1, YJEFN3, YPEL1, ZBED2, ZBTB20, ZBTB32, ZC2HC1A, ZC2HC1C, ZC3H11B, ZC3H12A, ZDHHC11, ZEB2, ZFHX4, ZFP2, ZGLP1, ZHX1-C8orf76, ZNF10, ZNF101, ZNF114, ZNF117, ZNF135, ZNF208, ZNF219, ZNF233, ZNF239, ZNF273, ZNF345, ZNF365, ZNF382, ZNF404, ZNF410, ZNF415, ZNF416, ZNF418, ZNF419, ZNF426, ZNF430, ZNF431, ZNF439, ZNF469, ZNF474, ZNF492, ZNF493, ZNF503, ZNF519, ZNF528, ZNF554, ZNF555, ZNF559-ZNF177, ZNF577, ZNF610, ZNF662, ZNF667, ZNF692, ZNF714, ZNF730, ZNF83, ZNF841, ZNF878, ZNF92, ZNFX1, ZP1, ZSCAN18, ZSWIM5, ZXDA, ZYG11A

Column: jciinsight-10-178595-s251.xlsx-Supplementary_Table_S10B-Supplementary_Table_S10B_Unique_DEGs_in_PPI-R_EoE_at_diagnosis
Genes (387): AANAT, ABHD12B, ABHD4, ACAA2, ACP4, ACY1, ADM2, AGR2, AK8, ALDH8A1, ALDOB, ALPI, AMBP, AMOTL1, ANGPTL2, ANKRD36B, APOA4, APOC3, ARHGAP44, ARHGEF25, ARL16, ARR3, ARRDC4, ASGR1, ASIC1, ATP5ME, AVPR1B, B3GALT2, B3GAT2, B9D1, BEND7, BGLAP, BGN, BORCS8-MEF2B, BRICD5, C16orf54, C17orf107, C4orf36, C6orf141, C9, CALCR, CALHM1, CAMK1D, CAPN11, CARD18, CASP12, CASP14, CATSPER3, CATSPERB, CCDC148, CCDC158, CCDC170, CCDC177, CCDC188, CCL20, CCN2, CCNI2, CCSER1, CD7, CD8B, CDKN1C, CEL, CELA2B, CERS6, CFAP70, CFAP91, CKMT1A, CKMT2, CLEC3B, CLSTN2, CNPY2, COL4A5, COL4A6, COX7A1, CPLX2, CRB3, CREB3L3, CRHR2, CRLF1, CRMP1, CRYBB1, CSF1, CSMD1, CTSD, CTSE, CTXND1, CXCR3, CYP11A1, CYP2C8, CYP2E1, CYP4F12, DENND2A, DENND4C, DMBT1, DNAAF1, DNAH10, DNAH2, DNAI4, DPPA4, DSG4, DZIP1, EFCAB12, EFCAB13, EIF3C, EMC6, ENO3, ENTREP2, EPAS1, EPCAM, EPX, ERICH5, ERVW-1, FABP3, FADS3, FAM124B, FAM131B, FAM135B, FAM227A, FAM229B, FAM240C, FGFR1, FHIT, FKBP10, FLG2, FNDC5, FOXA1, FOXO3B, FOXS1, FRMPD1, FSCN3, FXYD6, FZD10, GABARAP, GABRP, GADD45G, GALR3, GALT, GCNT4, GLI2, GNB3, GNG10, GOLGA7B, GPAT2, GPR3, GREM1, GRIP2, H2AC20, H2AC25, H4C12, H6PD, HAP1, HBA2, HBB, HELZ2, HEPHL1, HES2, HEYL, HINT2, HMCN2, HNF4A, HOGA1, HOXA10, HPGD, HS3ST3A1, HSPB6, ICAM5, IFI44L, IGSF9B, IHO1, IL24, IL36RN, IL38, ITM2A, KAT2A, KCNIP4, KCNJ16, KCNRG, KCTD8, KDR, KIAA0513, KIF21B, KIR2DL4, KISS1R, KLRC4-KLRK1, KLRD1, KRT222, KRT23, KRT38, KRT7, KRTAP5-10, LAMB3, LARP6, LRGUK, LRRC55, LTB4R2, LYPD6, MAP2K6, MB, MBOAT4, MCIDAS, MECOM, MEOX2, MFSD6L, MGP, MGST1, MLXIPL, MMP25, MNX1, MOK, MORN4, MRLN, MSC, MSI1, MUC3A, MYBPC3, MYH16, MYO3B, NANOS1, NBEAL1, NCEH1, NECAB1, NHLRC4, NME2, NODAL, NOS3, NOSTRIN, NOTCH2NLR, NPIPA9, NPIPB13, NPIPB6, NPY1R, NTN5, NUDT11, NXN, NXPH4, ODAD1, ODAD4, OGFRL1, OLFML2A, OR10AD1, OR2A1, OR8G3, OSBPL6, OVCH2, P2RY11, PCDHB4, PCDHB5, PCDHGB3, PDK4, PENK, PER1, PHKG1, PIP5KL1, PKIB, PLD4, PLEKHB1, PLN, POMK, PPARGC1A, PPP1R1B, PPP1R3G, PRAP1, PRC1, PRELID3A, PRICKLE2, PRODH, PRR19, PRR35, PRRT1, PRSS21, PSORS1C2, PTCD1, PTPRQ, RAB26, RAB31, RANBP3L, RANGRF, RASL11B, RBP1, RBP2, REELD1, REG1A, REL, RERG, RFTN2, RNF112, RNFT2, ROBO4, RPGRIP1, RSPH9, RTN4RL2, S100A13, S100A3, SARDH, SEPTIN4, SH2D1B, SHANK1, SIRPB1, SIX1, SLC10A1, SLC16A7, SLC24A3, SLC30A10, SLC49A4, SLC6A19, SLN, SMAD9, SMC1B, SNX18, SNX31, SORCS2, SOWAHA, SP5, SPACDR, SPAG8, SPATA6L, SPATC1, SPEF1, SPEF2, SPMIP6, SREBF1, ST3GAL3, STAC3, STPG2, SYN3, SYNPO2, SYT16, TAF1L, TAMALIN, TAS1R2, TAS2R31, TBC1D3, TBC1D3H, TBX2, TCAF1, TCF15, TERT, TEX22, THEMIS, THSD7B, TLCD5, TLE6, TMC2, TMCC3, TMPRSS15, TMT1B, TNN, TNS4, TPO, TPPP, TPSD1, TRAFD1, TRAM1L1, TRIM17, TRIM61, TRMT1L, TSLP, TSNAXIP1, TSSK6, TTC23L, TTC4, TUBA4B, UBQLNL, UBXN11, UCHL3, UCN, UNC80, UNC93B1, VN1R1, VPS37D, VSIG8, VWC2, WDR72, WDR93, WFDC1, WNT1, ZDHHC11, ZFP2, ZNF114, ZNF233, ZNF410, ZNF492, ZNF503, ZNF610, ZNF878, ZNFX1, ZXDA
